Paper: PMC3415238
Source: Rummagene, which extracts columns of genes from supplementary tables. Genes are given as human symbols even where the study used another organism, and not in the table's order.

Column: EDR2012-128694.nxml--Molecule_gene
Caption: TC-512 gradient thermal cycler (Progene, Techne Ltd., Cambridge, UK), using specific primers listed in **Table 1**  Primer oligonucleotide sequences of selected genesNNMTReverseAOX1COMTMAOSODGPX1CATPRDX1p47-phox
Genes (8): GPX1, SOD1, NCF1, PRDX1, COMT, AOX1, CAT, NNMT
